Paper: PMC9627665
Gene lists read by software from the paper's tables and supplementary files (Rummagene). Names were converted to human gene symbols, whatever the organism studied; row order is not kept.

Column: EMBJ-41-e109895-s008.xlsx-Cluster_markers-Unnamed_14
Caption: al, 2018 for assigning cell type identities for all of the sequenced cells (Dataset **EV3**)  Dataset EV3  Click here for additional data file
Genes (1506): AAMDC, ABAT, ABCC1, ABCC4, ABCD1, ABCE1, ABI2, ACAP2, ACE, ACP2, ACSBG2, ACSL3, ACSL4, ACSS1, ACSS3, ACTB, ACTG1, ACTN1, ACTN2, ACTN4, ACTR2, ACY1, ADAD1, ADGB, ADGRL4, ADRA1A, ADSL, ADSS1, AFDN, AFMID, AGA, AGK, AGO3, AGPAT4, AGPAT5, AHCY, AHCYL2, AHNAK, AK1, AK3, AK7, AK9, AKAP17A, ALAD, ALDH18A1, ALDH1L2, ALDH2, ALDH6A1, ALG1, ALPG, AMACR, AMDHD1, AMMECR1, AMN, AMN1, AMT, ANAPC2, ANK2, ANK3, ANKDD1A, ANKDD1B, ANO7, AP1G1, AP3D1, APBA2, API5, APP, AQP4, ARAP1, ARAP2, ARF1, ARF4, ARF6, ARFGAP2, ARHGAP17, ARHGAP20, ARHGAP39, ARHGDIA, ARHGEF10, ARIH1, ARMC1, ARMC2, ARPP19, ART4, ASCL3, ASH1L, ASIC2, ASIC4, ASIC5, ASL, ASNS, ASPDH, ASPG, ASS1, ATAD2B, ATIC, ATOH7, ATP11B, ATP2C1, ATP5F1A, ATP5F1B, ATP5F1D, ATP5MC1, ATP6V0C, ATP6V1A, ATP9B, AURKC, B3GALNT1, B3GALT4, B3GALT5, B9D2, BAK1, BANF1, BAZ1B, BBOF1, BBS1, BBS5, BCS1L, BDH1, BEST1, BEST2, BEST3, BHLHE22, BHMT, BIN1, BIRC5, BLTP3B, BOK, BPTF, BRD3, BRF1, BSDC1, BTAF1, BTF3, BUD31, C2CD3, CA7, CACNA2D1, CACNA2D3, CACYBP, CAD, CADPS, CALML3, CALML5, CALR, CALU, CANX, CAPN5, CAPN6, CAPRIN1, CAPSL, CASK, CAT, CAV3, CBFA2T3, CBL, CBR1, CBS, CBY1, CC2D2A, CCAR1, CCDC146, CCDC180, CCDC191, CCDC39, CCDC40, CCDC81, CCDC88A, CCDC89, CCDC97, CCKAR, CCN2, CCNB2, CCNL1, CCNT2, CCT2, CCT4, CCT5, CCT6A, CCT7, CCT8, CD164, CD63, CD82, CD9, CDA, CDC23, CDC37, CDC42, CDC42SE2, CDH23, CDIP1, CDK17, CDK2AP1, CDKAL1, CDKL1, CDKL3, CDT1, CEBPZ, CELF3, CELF4, CEP112, CEP128, CEP131, CEP135, CEP162, CEP164, CEP290, CEP70, CEP83, CEP89, CEP95, CERS2, CFAP100, CFAP157, CFAP210, CFAP43, CFAP44, CFAP45, CFAP52, CFAP53, CFAP57, CFAP58, CFAP92, CFAP99, CHAC1, CHAF1B, CHD1, CHD5, CHD9, CHDH, CHERP, CHN2, CHORDC1, CHP1, CHRM5, CHRNB3, CIAPIN1, CIMAP1A, CKAP5, CLCA1, CLEC18B, CLEC2D, CLIP4, CLK1, CLK2, CLP1, CLPTM1, CLSTN1, CLTA, CLTC, CNOT1, CNOT10, CNOT11, CNOT6, CNP, CNTLN, COL24A1, COL5A2, COL6A6, COLGALT1, COPA, COPB1, COPB2, COPG2, COPS2, COQ7, COQ8B, COX6B1, CPAP, CPE, CPED1, CPN1, CPNE8, CPO, CPS1, CRACR2A, CRB1, CREB3L1, CREBBP, CRNKL1, CROCC, CS, CSE1L, CSK, CSNK1A1, CSNK1G1, CSNK2A1, CSNK2B, CSPP1, CSTB, CTNNBL1, CTPS1, CTR9, CTSA, CTSB, CTSC, CTSV, CUBN, CUX1, CWC15, CWC22, CWC27, CYCS, CYFIP2, CYGB, CYLD, CYP1A1, CYP2U1, CYRIB, DAD1, DAGLB, DAP, DARS1, DAZAP1, DBI, DBNL, DCDC2, DCHS1, DCLK3, DCPS, DCTD, DCTN1, DCUN1D1, DDB1, DDI1, DDO, DDOST, DDX11, DDX21, DDX39A, DDX39B, DDX3X, DDX4, DDX46, DDX5, DDX55, DENND5A, DGKB, DGKI, DHX15, DHX38, DHX9, DIAPH2, DIS3L, DIS3L2, DKK1, DLD, DLEC1, DLG1, DLX1, DMRT2, DMXL1, DNAAF4, DNAH1, DNAH10, DNAH12, DNAH14, DNAH17, DNAH2, DNAH3, DNAH5, DNAH6, DNAH7, DNAI2, DNAJA3, DNAJA4, DNAJB6, DNAJB9, DNAJC1, DNAJC11, DNAJC13, DNAJC2, DNAJC25, DNAJC8, DNAJC9, DNAL1, DNALI1, DNM1, DNM1L, DOCK3, DOCK5, DOK3, DPP3, DPP6, DPY19L1, DPYD, DPYSL3, DRC1, DRC2, DRC4, DRC7, DRC9, DSCC1, DSTYK, DTHD1, DUS3L, DUSP10, DUT, DYNC1H1, DYNC2H1, DYNC2I1, DYNLL2, DYNLRB2, DYNLT5, DYSF, DZANK1, ECE2, EEF1A1, EEF1B2, EEF1G, EEF2, EFHC2, EFNA2, EFTUD2, EGFR, EGR1, EGR4, EHD1, EIF2AK4, EIF2S2, EIF3D, EIF3E, EIF3F, EIF3G, EIF3H, EIF3K, EIF3L, EIF3M, EIF4E, EIF4EBP1, EIF4G1, EIF4G2, EIF5B, ELAPOR2, ELMO2, ELMOD3, ELOVL4, ELP1, EML1, ENAH, ENOSF1, ENPEP, ENPP5, ENPP6, ENTPD5, ENTPD8, ENY2, EP300, EPB41L5, EPHB1, EPHX4, EPPIN, EPRS1, ERBB4, ERCC1, ERCC6L, ERLIN2, ERP29, ESD, ESRP1, ESS2, ESYT2, ETFB, ETHE1, ETNK2, ETS1, ETV4, EXO1, EXOSC3, EXOSC7, FAAH, FABP3, FAF2, FAH, FAM120B, FAM13A, FAM227B, FANCD2, FAT1, FAT4, FBL, FBXL16, FEN1, FERD3L, FERMT1, FGFR3, FGFR4, FHAD1, FHIP1A, FKBP15, FKBP2, FKBP4, FKBP6, FLI1, FLII, FLNA, FLNC, FLOT2, FNDC3A, FOXC2, FSCN1, FSIP1, FTCD, FTH1, FTSJ3, FXR2, FZD4, FZD5, GABARAP, GALC, GALE, GALNT1, GALR2, GANAB, GAPDH, GARNL3, GART, GAS2L2, GATA3, GATA4, GATM, GBE1, GCH1, GCHFR, GCLC, GCLM, GCN1, GDI2, GEMIN6, GET4, GFPT2, GGT1, GGT7, GHSR, GINS3, GLG1, GLIPR1L1, GLIPR2, GLIS1, GLUD1, GNAQ, GNL2, GNMT, GOLGA3, GORASP2, GPAM, GPI, GPT, GRIA1, GRIA2, GRIA4, GRIK2, GRIK3, GRIP1, GRPEL1, GSTZ1, GTF2F1, GTPBP4, GUK1, GYG2, GYS1, H2AJ, H2AX, H2AZ1, H3-3A, H3C1, HACL2, HADHA, HADHB, HCFC1, HCRTR1, HDLBP, HEATR5B, HECTD1, HEXB, HGD, HINT2, HINT3, HIRA, HM13, HMBS, HMCN1, HNRNPDL, HNRNPK, HNRNPL, HNRNPUL1, HOXC6, HPGDS, HSD17B10, HSD17B12, HSDL2, HSP90AA1, HSP90B1, HSPA4L, HSPA5, HSPA8, HSPA9, HSPD1, HSPE1, HYDIN, HYOU1, IARS1, ICMT, IDH1, IDH2, IFIH1, IFT172, IFT20, IFT38, IFT54, IFT56, IFT57, IFT81, IGFALS, ILK, IMPDH2, INAFM2, INPP5E, INTS1, INTS11, INTS2, INTS3, IPO5, IPPK, IQCE, IQUB, ISL1, ITGA3, ITGAV, ITSN1, IWS1, JAG1, KARS1, KCNAB2, KCND1, KCNH1, KCNH7, KCNIP1, KCNIP2, KCNK3, KCNMA1, KCNMB2, KCNMB4, KCNN1, KDELR1, KDM1A, KDM1B, KDM5A, KDM6A, KHSRP, KIAA0319, KIAA0319L, KIAA0513, KIDINS220, KIF15, KIF17, KIF19, KIF20B, KIF21A, KIF23, KIF26B, KIF27, KIF2A, KIF4B, KIF9, KLC1, KLC2, KLC4, KMO, KMT2E, KNDC1, KPNA4, KPNB1, KRIT1, KRR1, KYNU, L3HYPDH, LAMB1, LAMC1, LAMTOR2, LAMTOR5, LARP1B, LARS1, LASP1, LBR, LDLR, LETM1, LHB, LHFPL6, LHX5, LIG1, LIPF, LMNA, LONP1, LRIT3, LRRC24, LRRC45, LRRC59, LRRC63, LRRK2, LSM14A, LSM14B, LSM5, LTA4H, LUC7L, LUC7L3, LVRN, LYAR, LYPLA1, MACF1, MADD, MAGOHB, MAP2K1, MAP2K6, MAP3K1, MAP3K19, MAP3K4, MAPK3, MARK3, MAST4, MAT2A, MCM3, MCM4, MCM5, MCM7, MCU, MDH2, MDN1, MED14, MED17, MED27, MEIG1, MEIS2, METAP2, METTL13, METTL21A, MFGE8, MGAT1, MIB1, MIF, MINDY1, MIOX, MIX23, MMEL1, MMP19, MMUT, MND1, MNS1, MOGAT2, MORC2, MORF4L1, MORN3, MOV10L1, MPDZ, MPEG1, MPHOSPH9, MPP2, MPPED1, MRC1, MRE11, MRPL17, MRPL2, MRPL20, MRPL24, MRPL40, MRPS2, MRPS33, MRPS6, MRPS9, MSH2, MSH6, MSI1, MSI2, MSN, MTA3, MTAP, MTREX, MTSS1, MUSK, MVP, MX1, MX2, MYCBP, MYCBP2, MYEF2, MYH15, MYLK, MYO15A, MYO1D, MYO5A, MYO6, MYO7A, MYOD1, MYOF, N4BP1, NAA16, NAA38, NACA, NALCN, NAP1L1, NAV2, NBN, NCAM1, NCAPD2, NCAPG, NCAPH, NCBP1, NDC80, NDE1, NDUFS1, NDUFS4, NEDD9, NEK1, NELL2, NEMF, NF1, NFAT5, NGEF, NHP2, NICN1, NINL, NIPBL, NKX2-2, NKX6-1, NNT, NOC3L, NOP56, NOP58, NOTCH3, NPC2, NPEPPS, NPHP1, NPHS1, NPL, NPLOC4, NPR1, NPTN, NPY5R, NR3C2, NRXN1, NSA2, NSD2, NSF, NSUN2, NTHL1, NUBP1, NUCB1, NUCLEOLIN, NUDC, NUDT8, NUP107, NUP133, NUP155, NUP160, NUP188, NUP205, NUP210, NUP50, NUP54, NUP85, NUP98, NUTF2, NWD2, NXF2, NYX, OAT, OCA2, OCIAD1, ODAD3, ODAD4, ODC1, ODF2, OGDH, OLA1, ORC3, ORC4, OSBP, OSBPL10, OSBPL2, OSBPL6, OTC, OTOF, OTUD3, OXCT1, P2RX4, P4HB, PA2G4, PABPC1, PABPC4, PAFAH1B3, PAM, PANK4, PARP1, PARP2, PARP3, PATJ, PAX5, PBRM1, PC, PCBP3, PCCA, PCDH1, PCDH11X, PCDH11Y, PCDH7, PCDH9, PCDHA11, PCDHB14, PCDHB3, PCDHGA10, PCK2, PDCD4, PDCD7, PDE11A, PDE1C, PDE2A, PDE4D, PDE6D, PDE8A, PDSS2, PDZRN4, PES1, PFDN4, PFN4, PGAM5, PGD, PGK1, PGM1, PHACTR4, PHAX, PHB2, PHF5A, PHF7, PHGDH, PHOX2A, PHTF2, PI16, PIBF1, PICK1, PIF1, PIGS, PIH1D2, PIK3CB, PIKFYVE, PIM1, PIM3, PITRM1, PIWIL1, PJVK, PKD2, PKM, PKN3, PKNOX2, PLA2G5, PLAC8, PLCB4, PLCE1, PLEKHD1, PLEKHG5, PLG, PLIN2, PLIN5, PLK1, PLK4, PLPPR5, PLSCR1, PLXNB2, PLXND1, PM20D2, PMPCB, PMS1, PNKP, PNP, POLD1, POLE, POLG, POLH, POLR2A, POLR2B, POLR2D, POLR2H, POLR2L, POLR3A, POR, PPEF1, PPFIA2, PPFIBP1, PPM1B, PPM1K, PPP2R1A, PPP2R5D, PPP3CA, PPP3R1, PPP4C, PPP5C, PRC1, PRDM1, PRDM5, PRDX6, PRIM1, PRIM2, PRKAB2, PRKAG1, PRKAG2, PRKCA, PRKG1, PRKX, PRMT1, PRMT5, PRMT6, PRODH, PRORP, PROS1, PRPF19, PRPF31, PRPF38A, PRPF6, PRPS1, PRPSAP2, PRSS12, PRTN3, PSAP, PSAT1, PSMA1, PSMA4, PSMA5, PSMB1, PSMC3, PSMC4, PSMC5, PSMC6, PSMD1, PSMD12, PSMD13, PSMD14, PSMD3, PSMD6, PTBP1, PTBP2, PTCH1, PTDSS2, PTH1R, PTPDC1, PTPN11, PTPN2, PTPN23, PTPRD, PTPRH, PTPRJ, PTPRM, PTPRN2, PTPRS, PYGM, QDPR, QPRT, RAB14, RAB1B, RAB27A, RAB27B, RAB28, RAB29, RAB2A, RAB32, RAB4A, RAB6A, RAB7A, RAC1, RACK1, RAD23B, RAD51, RAD54B, RALGAPA2, RANBP2, RAP1B, RAPGEF1, RAPGEF2, RARS1, RASAL2, RASEF, RASGRF1, RASL12, RBBP4, RBCK1, RBFOX1, RBL1, RBM25, RBM34, RBM38, RBM8A, RBPJ, RCC1, RFC1, RFC2, RFC3, RGMB, RGN, RGR, RGS3, RGS8, RHAG, RHBG, RHOA, RIBC2, RIIAD1, RIPOR2, RMDN1, RNASEH2A, RNF170, ROR1, RPA1, RPA2, RPAP2, RPF2, RPGRIP1L, RPL10A, RPL13A, RPL14, RPL17, RPL18, RPL18A, RPL22, RPL23A, RPL26, RPL27, RPL27A, RPL3, RPL30, RPL35, RPL35A, RPL36A, RPL5, RPL6, RPL7, RPL7A, RPL8, RPL9, RPLP2, RPN1, RPS12, RPS13, RPS15, RPS17, RPS18, RPS19, RPS20, RPS23, RPS24, RPS25, RPS27, RPS27A, RPS3, RPS3A, RPS4X, RPS5, RPS6, RPS7, RPS9, RPSA, RRM2B, RRP12, RRS1, RSPH1, RSPH3, RSPH4A, RSPH6A, RSPH9, RTEL1, RTN4, RUVBL1, RUVBL2, RWDD1, RYR1, SAE1, SAMHD1, SAP18, SARDH, SARNP, SART3, SAT2, SAXO2, SBF1, SCAF4, SCAMP1, SCAPER, SCN11A, SCNN1B, SDF2, SEC11C, SEC23A, SEC24C, SEC31A, SEC61A2, SELENOS, SELENOW, SEMA5A, SEMA5B, SEPHS1, SERINC3, SERPIND1, SERPINF2, SET, SETD2, SF1, SF3A3, SF3B1, SF3B3, SF3B4, SFRP2, SGSM1, SH3GL2, SH3GLB1, SH3KBP1, SHARPIN, SHMT1, SHOX2, SIDT1, SIRT5, SIX2, SIX6, SKI, SLC12A5, SLC13A2, SLC15A1, SLC15A4, SLC16A4, SLC18A1, SLC18A3, SLC18B1, SLC1A1, SLC1A2, SLC20A1, SLC22A3, SLC22A5, SLC25A19, SLC26A5, SLC2A1, SLC30A2, SLC30A5, SLC32A1, SLC35A3, SLC35B2, SLC35F6, SLC39A1, SLC39A10, SLC39A14, SLC39A7, SLC40A1, SLC46A3, SLC4A10, SLC4A1AP, SLC5A7, SLC60A1, SLC6A3, SLC7A11, SLC8B1, SLC9A1, SLC9A2, SLCO1B3, SLIT3, SLTM, SMARCA4, SMARCAD1, SMARCC2, SMC1A, SMC2, SMC4, SMDT1, SMG1, SMIM14, SND1, SNRNP200, SNRPA, SNRPA1, SNRPB, SNRPD2, SNRPD3, SNRPF, SNW1, SNX3, SOAT1, SOCS7, SORT1, SPAG17, SPAST, SPATA1, SPATA6, SPCS2, SPECC1L, SPEF1, SPEF2, SPI1, SPON1, SPR, SPRED1, SPTBN1, SPTLC2, SQOR, SQSTM1, SRGAP3, SRP68, SRP72, SRPK3, SRPRA, SRRM1, SRSF1, SRSF10, SRSF5, SSNA1, SSR1, SSR2, SSR4, ST13, STAM2, STARD7, STIP1, STK17A, STK17B, STK33, STON2, STT3A, STUM, SULT1C4, SUMF2, SUOX, SUPT16H, SUPT6H, SUV39H1, SUZ12, SVOP, SVOPL, SYN2, SYNE1, SYNPR, SYT1, SYT12, SYT14, SYT15, SYT16, SYT17, SYT8, SYTL5, TAF7L, TARS1, TAT, TBC1D15, TBC1D30, TBC1D9B, TBL2, TBX2, TCAF1, TCAF2, TCHP, TCP1, TDRD1, TDRD12, TDRD9, TDRKH, TEKT2, TEKT3, TENM3, TEX15, TEX2, TEX9, TFPI, TGFBR1, THNSL2, THOC2, THOP1, THRB, TIA1, TIMP1, TLCD1, TLL1, TLX2, TM9SF3, TMBIM6, TMCC1, TMED10, TMED2, TMED4, TMED7, TMEM129, TMEM138, TMEM177, TMEM184C, TMEM209, TMEM214, TMEM222, TMEM33, TMEM35B, TMEM45A, TMTC1, TNPO1, TNS1, TNS2, TOB2, TOMM20, TOP2B, TP53RK, TPCN2, TPI1, TPP2, TPR, TRA2A, TRA2B, TRAF1, TRAF2, TRAF3, TRAF5, TRAF6, TRAIP, TRAP1, TRIM9, TRMT6, TRPA1, TRPC6, TRPM2, TRPM6, TSLIG1, TSPAN14, TSPAN17, TSPAN3, TSPAN4, TSPAN6, TTC29, TTC36, TTC6, TTLL6, TTLL9, TXLNA, TXN, TXN2, TXNRD2, TXNRD3, TYMP, TYMS, TYW1, UBA1, UBA2, UBA52, UBB, UBC, UBE2A, UBE2K, UBE2L3, UBL3, UBR4, UBTD2, UBXN4, UFL1, UGGT2, UMPS, UNC13A, UNC5B, UNC5D, UNC80, UNG, UQCC1, URM1, UROC1, USP14, USP4, UTP3, VAMP2, VAMP3, VARS2, VCP, VDAC2, VDAC3, VLDLR, VMP1, VPS13A, VPS26B, VPS39, VWA3B, WAS, WASL, WDFY3, WDHD1, WDR36, WDR82, WDR86, WDR88, WSB1, XBP1, XIAP, XPA, XPO1, XRCC5, XRN2, YAP1, YEATS4, YIF1B, YIPF3, YKT6, YWHAB, ZBED1, ZC3H14, ZC3H15, ZIC3, ZMAT1, ZNF106, ZNFX1, ZNRF1, ZRANB2

Column: EMBJ-41-e109895-s008.xlsx-Between_conds_diffexp-Unnamed_14
Caption: al, 2018 for assigning cell type identities for all of the sequenced cells (Dataset **EV3**)  Dataset EV3  Click here for additional data file
Genes (634): AAMDC, ABCA1, ABCD1, ACSL3, ACSL4, ACTB, ACTG1, ACTN2, ACY1, AGBL3, AGO3, AHCY, AHCYL2, AHNAK, AK7, AK9, ALDH2, ALDH7A1, ALG1, ALKBH1, ALKBH3, AMT, ANK2, ANK3, ANKRD50, AP2A2, APMAP, AQP4, ARF4, ARFGAP2, ARFGEF2, ARHGAP17, ARHGDIA, ARID2, ARIH1, ARMC2, ASIC2, ASIC4, ASL, ASS1, ATOSA, ATP5F1B, ATP5MC1, ATP6V0C, B3GALNT1, BAK1, BBS5, BEST1, BEST3, BHMT, BLOC1S1, BOC, BPTF, BSDC1, BTF3, CACYBP, CALML3, CALR, CAMKMT, CAPRIN1, CAPSL, CASP6, CAT, CBFA2T3, CBL, CCAR1, CCDC170, CCDC186, CCDC39, CCDC88A, CCT2, CCT5, CCT6A, CCT7, CCT8, CD164, CD63, CD9, CDIP1, CDK17, CEP104, CEP128, CEP135, CEP164, CEP290, CEP70, CEP83, CEP89, CEP95, CFAP20, CFAP45, CFAP53, CFAP57, CFAP58, CFAP61, CFAP70, CHAC1, CHD1, CHD5, CHD9, CHDH, CHERP, CHID1, CHN2, CIAO2B, CLCA1, CLEC2D, CLK1, CLTA, CNBP, CNOT11, CNOT6, CNTLN, COL24A1, COL5A2, COL6A6, COPB1, COPB2, COX6B1, CPNE9, CPO, CPS1, CPT1A, CRK, CROCC, CSK, CSNK1G1, CSNK2B, CTSA, CTSB, CTSC, CTSV, CUTC, CUX1, CYC1, CYLD, CYP2U1, CYRIB, DAD1, DARS1, DCPS, DCTN2, DDX39A, DDX4, DDX46, DENND5A, DGKB, DHX8, DLEC1, DNAAF4, DNAH10, DNAH5, DNAJA4, DNAJC13, DNAJC3, DNAJC5, DNAJC7, DNM1, DPP3, DPY19L1, DSCAM, DSTYK, DUSP10, DYNC1H1, DYNC2H1, DYNLL2, DYNLRB2, DYNLT5, DYSF, ECE1, ECE2, EEF1B2, EEF1G, EEF2, EFCAB7, EGR4, EIF3H, EIF4E, EIF4EBP1, ELAPOR2, ENOSF1, ENTPD8, EP300, EPPIN, EPRS1, EPS15L1, ESD, ESRP1, ETFB, ETHE1, FAAH, FABP3, FAN1, FARP1, FHAD1, FHL3, FKBP15, FKBP2, FKBP4, FLNA, FSCN1, FTH1, FZD4, GABARAP, GANAB, GAPDH, GART, GAS2L2, GATA4, GCLC, GCN1, GEMIN6, GET4, GGA1, GLIPR1L1, GLUD1, GNAQ, GNG12, GNL2, GOLGA3, GPT, GRIA2, GRIK3, GRIN3A, GSTM4, GTF3C1, GTPBP4, GUK1, H2AJ, H2AX, H3-3A, H4C1, HACD2, HAGH, HDLBP, HECTD1, HEXB, HMBS, HMGCL, HNRNPDL, HNRNPK, HPGDS, HSD17B12, HSP90AA1, HSP90B1, HSPA5, HSPA8, HSPA9, HSPBAP1, HSPD1, HTT, HYLS1, IARS1, ICMT, IDH2, IFIH1, IFT140, IFT74, IFT88, IGFALS, ILK, IMPDH2, INAFM2, INPP5E, INTS1, IPO11, IQCE, IQUB, ISL1, ITGA3, ITGAV, KARS1, KATNA1, KCNH7, KCNK3, KDELR1, KDM1B, KDM5A, KIF27, KIF3B, KLC2, KMO, KPNA4, L3HYPDH, LETM1, LHB, LMNA, LNX2, LRRC51, LRRC59, LRRIQ3, LUC7L, LUC7L3, MACF1, MAN1A2, MAP3K1, MAP3K19, MARK3, MAT2A, MCU, MIF, MIOX, MMEL1, MMP19, MNS1, MOCS3, MPDZ, MPEG1, MPHOSPH9, MRC1, MRPL24, MRPL57, MRPS33, MSH4, MTA3, MTAP, MVP, MX1, MX2, MYH15, MYO5A, MYOF, NAA11, NAA38, NACA, NADSYN1, NAV2, NCAM1, NDUFS4, NEK1, NEMF, NHERF1, NHP2, NINL, NIPBL, NKX6-1, NNT, NOL4, NOMO2, NOP16, NOP56, NPHP1, NPR1, NPY5R, NRXN1, NSA2, NUP205, NXT1, OAT, OCIAD1, ODC1, OSBPL2, OTC, P2RX4, PA2G4, PABPC4, PAM, PAQR6, PBRM1, PCCA, PCDH1, PCDH11X, PCDH11Y, PCDH7, PCDH9, PCDHB14, PCDHGA10, PCK2, PCNA, PDCD4, PDE2A, PDZRN4, PEX6, PFDN2, PFN4, PGAP6, PGD, PGK1, PI16, PIGS, PIH1D2, PIK3CA, PIM1, PIWIL1, PKD2, PLAC8, PLCB4, PLK4, PLPPR5, PLSCR1, PLXNB2, PNKP, PPFIA2, PPM1B, PPP2R1A, PPP3CA, PRCC, PRKAB2, PRKG1, PRMT5, PRODH, PRPF19, PRPF38A, PRSS12, PRXL2C, PSAP, PSENEN, PSMB4, PSMB7, PSMC6, PSMD1, PTPRD, PTPRH, PTPRN2, PTPRS, PYGM, QPRT, RAB14, RAB1B, RAB28, RAB2A, RAB32, RAB7A, RAB8A, RABGAP1L, RACK1, RAD23B, RAD54L2, RAP1B, RASEF, RASGRF1, RBCK1, RBM25, RGN, RGS3, RHOA, RIIAD1, RPGRIP1L, RPL10A, RPL13A, RPL14, RPL17, RPL18, RPL18A, RPL22, RPL23A, RPL26, RPL27, RPL27A, RPL3, RPL30, RPL35, RPL35A, RPL36A, RPL5, RPL6, RPL7, RPL7A, RPL8, RPL9, RPLP2, RPS12, RPS13, RPS15, RPS17, RPS18, RPS19, RPS20, RPS23, RPS24, RPS25, RPS3, RPS3A, RPS5, RPS6, RPS7, RPS9, RPSA, RSPH1, RTN4, RUVBL1, RYR1, SAAL1, SAMHD1, SARNP, SAT2, SCAMP1, SEC11C, SEC24C, SEC61A2, SELENOS, SELENOW, SEPHS1, SET, SGSM1, SGTA, SH3GLB1, SHOX2, SIRT5, SKI, SLC17A5, SLC18A3, SLC20A1, SLC25A30, SLC35C1, SLC39A1, SLC39A10, SLC4A10, SLC6A3, SLC9B2, SLIT3, SMARCA4, SMARCAD1, SMARCC2, SMC1A, SMDT1, SMIM14, SMYD2, SND1, SNRNP200, SNW1, SNX4, SP3, SPAST, SPATA7, SPECC1L, SPEF2, SPR, SPRED1, SQOR, SRPK3, SRSF1, SRSF10, SRSF5, SSR1, SSR4, ST13, STIP1, STK4, STON2, STT3A, STT3B, STUB1, SUCLA2, SUCLG1, SULT1C4, SUMF2, SYAP1, SYMPK, SYN2, SYNE1, SYP, SYT1, SYT14, SYT15, TARS1, TAT, TBC1D15, TBPL1, TCAF1, TCAF2, TDRKH, TEKT3, TEKT4, TEX2, TFPI, TIA1, TLE3, TLX2, TM9SF4, TMBIM6, TMED10, TMED4, TMEM129, TMEM184C, TMEM214, TMTC1, TNS1, TOB2, TOR1A, TPI1, TRA2A, TRA2B, TRAF2, TRAF3, TRAF6, TRAP1, TRIM43, TRIM9, TRPC6, TSPAN17, TSPAN6, TTC36, TXN, TXNL4A, TYMP, UBA1, UBA52, UBB, UBL3, UBR4, UBTD2, UNC5B, UNC5D, UNC79, UNG, UQCC1, UQCRFS1, UROS, USP46, USP9X, VAMP2, VAPB, VDAC2, VIRMA, VPS26B, VPS39, VPS45, VPS4A, WDFY3, WWOX, WWP1, XBP1, XPO1, XRN2, YAP1, YIPF3, ZBED5, ZC3H14, ZDHHC16, ZIC3, ZMAT1, ZNFX1, ZNRF1

Column: EMBJ-41-e109895-s008.xlsx-smedwi1_cluster_markers-Unnamed_14
Caption: al, 2018 for assigning cell type identities for all of the sequenced cells (Dataset **EV3**)  Dataset EV3  Click here for additional data file
Genes (752): AAMDC, ABAT, ABCD1, ABCF3, ABI2, ACE, ACSBG2, ACSL3, ACSL4, ACSS3, ACTB, ACTG1, ACTN2, ACY1, ADAD1, ADSL, AFDN, AGO3, AHCY, AHNAK, AK1, ALDH18A1, ALDH2, ALDH6A1, AMDHD1, AMT, ANK2, ANK3, AP3D1, API5, AQP4, ARF1, ARF6, ARFGAP2, ARHGDIA, ARIH1, ARPP19, ASCL3, ASH1L, ASPDH, ASPG, ATAD2B, ATIC, ATP5F1A, ATP5F1B, ATP5F1D, ATP5MC1, BAK1, BAZ1B, BCS1L, BEST1, BEST2, BHLHE22, BHMT, BRD3, BSDC1, BTF3, BUD31, CACYBP, CAD, CALR, CALU, CANX, CAPRIN1, CAPSL, CASK, CAT, CBL, CCAR1, CCDC174, CCDC40, CCDC88A, CCNB2, CCNL1, CCT2, CCT4, CCT5, CCT6A, CCT7, CCT8, CD9, CDA, CDC37, CDC42, CDK17, CDK2AP1, CDKL1, CDKL3, CDT1, CDV3, CELF3, CELF4, CEP112, CEP135, CEP290, CFAP44, CFAP58, CFAP92, CHD1, CHD5, CHD9, CHERP, CHMP4A, CHORDC1, CHRNB3, CIAPIN1, CLCA1, CLEC2D, CLK1, CLP1, CLSTN1, CLTA, CLTC, CNOT1, CNOT6, CNP, CNTRL, COL24A1, COL5A2, COLGALT1, COPB1, COPS2, COX6B1, CPE, CPO, CPS1, CRACR2A, CREB3L1, CREBBP, CRNKL1, CROCC, CS, CSK, CSNK1A1, CSNK1G1, CSNK2A1, CSNK2B, CTNNBL1, CTPS1, CTR9, CTSA, CTSB, CTSC, CTSV, CUBN, CWC15, CYCS, CYGB, DAD1, DAGLB, DAP, DARS1, DBNL, DCHS1, DCTD, DCUN1D1, DDOST, DDX21, DDX39A, DDX39B, DDX3X, DDX4, DDX5, DDX55, DHX15, DHX9, DIS3L2, DLD, DNAH5, DNAJA3, DNAJA4, DNAJB6, DNAJC1, DNAJC11, DNAJC2, DNAJC25, DNM1, DNM1L, DOCK5, DPP3, DPYD, DSCAM, DSTYK, DUSP10, DUT, DYNC1H1, DYNC2H1, DYSF, ECE2, EEF1B2, EEF1G, EEF2, EFHC2, EFNA2, EFTUD2, EGFR, EGR4, EIF2S2, EIF3D, EIF3E, EIF3F, EIF3G, EIF3K, EIF3L, EIF3M, EIF4E, EIF4EBP1, EIF4G1, EIF4H, ELAPOR2, ELOVL4, ELP1, ENPEP, ENPP6, ENY2, EP300, EPHX4, EPRS1, EPS15L1, ERCC6L, ERH, ERLIN2, ESD, ESRP1, ESYT2, ETFB, ETS1, ETV4, FABP3, FAH, FAM120B, FANCD2, FAT1, FBXL16, FERD3L, FGFR4, FHIP1A, FKBP2, FKBP4, FKBP6, FLI1, FLNA, FOXO4, FSCN1, FTH1, FTSJ3, FXR2, FZD4, FZD5, G6PD, GAPDH, GART, GATA3, GATA4, GATM, GCLM, GCN1, GEMIN6, GINS3, GLIPR1L1, GLUD1, GNL2, GOLGA3, GRIA1, GRIA2, GRIA4, GRIK2, GRIK3, GRIP1, GRPEL1, GSTM4, GSTZ1, GTF2B, GTF2F1, GTPBP4, GUK1, GYG2, H2AJ, H2AX, H2AZ1, H3-3A, H3C1, H4C1, HADHA, HADHB, HCFC1, HDLBP, HECTD1, HGD, HINT2, HM13, HMBS, HMCN1, HNRNPDL, HNRNPK, HNRNPL, HNRNPUL1, HOXC6, HPGDS, HSD17B10, HSD17B12, HSP90AA1, HSP90B1, HSPA4L, HSPA5, HSPA8, HSPA9, HSPD1, HSPE1, HYDIN, IARS1, IDH2, IGFALS, INTS3, IPO5, IQCE, ITGA3, IWS1, JAG1, KARS1, KCNK3, KCNMA1, KDELR1, KDM1B, KDM5A, KHSRP, KIAA0319, KIAA0513, KIDINS220, KIF15, KIF23, KLC2, KMT2E, KPNA4, KPNB1, KRIT1, KYNU, L3HYPDH, LAMTOR5, LARP1B, LARS1, LBR, LEF1, LETM1, LHFPL6, LMNA, LONP1, LRRK2, LSM14A, LSM14B, LUC7L, LUC7L3, LVRN, LYAR, LYPLA1, MACF1, MAP2K6, MAPK3, MAT2A, MCM3, MCM4, MCM5, MCM7, MCU, MDH2, MDN1, MED17, MED6, METTL21A, MIF, MIOX, MIX23, MMP19, MND1, MNS1, MOGAT2, MORC2, MORF4L1, MOV10L1, MPDZ, MPHOSPH9, MRC1, MRE11, MRPL17, MRPL2, MRPL24, MRPL39, MRPL57, MRPS2, MRPS25, MRPS33, MRPS6, MRPS9, MSH6, MSI1, MSI2, MSN, MTA3, MTAP, MX1, MX2, MYCBP2, MYEF2, MYH15, MYOD1, NAA16, NAA38, NACA, NAP1L1, NAV2, NCAM1, NCAPD2, NCAPH, NCBP1, NDUFS1, NDUFS4, NEDD9, NEMF, NHP2, NINL, NIPBL, NKX2-2, NKX6-2, NNT, NOP56, NOP58, NOTCH1, NOTCH3, NPC2, NPEPPS, NPHP1, NPR1, NRXN1, NSA2, NUCB1, NUCLEOLIN, NUDT8, NUP133, NUP205, NUP210, NUP50, NUP85, NUP98, NUTF2, OAT, OCIAD1, ODC1, OLA1, ORC4, OTC, OTOF, OTUD3, PA2G4, PABPC4, PAM, PANK4, PARP1, PARP2, PAX5, PBRM1, PCDH1, PCDH11Y, PCDH9, PCDHB14, PCDHGA10, PCK2, PDCD4, PDCD7, PDE6D, PDZRN4, PES1, PFDN5, PFN4, PHB2, PHF5A, PHF7, PI16, PIH1D2, PIM3, PIWIL1, PKD2, PKN3, PKNOX2, PLAC8, PLCB4, PLIN5, PLK1, PLK4, PLXNB2, PLXND1, PMS1, PNKP, POLR2A, POLR2B, PPM1B, PPP2R5D, PPP4C, PRC1, PRDM5, PRIM1, PRIM2, PRMT1, PRMT5, PROS1, PRPF19, PRPF31, PRPF6, PRPS1, PRPSAP2, PSAT1, PSMC4, PSMD1, PSMD12, PSMD14, PTBP1, PTCH1, PTPN11, PTPN23, PTPRD, PTPRH, PTPRJ, PTPRN2, PTPRS, QDPR, QPRT, RAB27A, RAB28, RAB32, RABGGTA, RACK1, RAD23B, RAD51, RANBP2, RAP1B, RASEF, RASGRF1, RASL12, RBCK1, RBM25, RBM8A, RGN, RGS3, RGS8, RHBG, RHOA, RIIAD1, RNF7, ROR1, RPA1, RPGRIP1L, RPL10A, RPL13A, RPL14, RPL17, RPL18, RPL18A, RPL22, RPL23A, RPL26, RPL27, RPL27A, RPL3, RPL30, RPL35, RPL35A, RPL36A, RPL5, RPL6, RPL7, RPL7A, RPL8, RPL9, RPLP2, RPN1, RPS12, RPS13, RPS15, RPS17, RPS18, RPS23, RPS24, RPS25, RPS27, RPS27A, RPS3, RPS3A, RPS5, RPS6, RPS7, RPS9, RPSA, RRM2B, RRP12, RRS1, RTN4, RUVBL1, RUVBL2, RYR1, SAE1, SAP18, SARNP, SEC61A2, SELENOS, SELENOW, SEPHS1, SET, SETD2, SF1, SF3A3, SF3B1, SF3B3, SGSM1, SH3GLB1, SHMT1, SHOX2, SIM1, SIX2, SIX6, SKI, SLC12A5, SLC18A3, SLC20A1, SLC22A5, SLC25A19, SLC2A1, SLC30A2, SLC39A10, SLC39A14, SLC4A10, SLC5A7, SLC6A3, SLTM, SMARCA4, SMARCC2, SMC1A, SMC2, SMC4, SMG1, SND1, SNRNP200, SNRPB, SNRPD2, SNRPD3, SNW1, SOAT1, SPEF2, SPON1, SPR, SPRED1, SPTBN1, SRGAP3, SRPK3, SRRM1, SRSF1, SRSF5, SSR1, SSR4, ST13, STIP1, STON2, STT3A, SULT1C4, SUMF2, SUPT16H, SUPT6H, SUZ12, SYN2, SYNE1, SYT1, SYT12, SYT15, TAF1, TARS1, TAT, TBX2, TCP1, TDRD1, TDRD12, TDRD9, TDRKH, TENM3, TEX15, TGFBR1, THNSL2, THOC2, THRB, TIA1, TLL1, TLX2, TMED2, TMED4, TMED7, TMEM129, TMEM214, TMEM222, TMEM33, TMTC1, TNS1, TNS2, TOB2, TOMM20, TPI1, TPR, TRA2A, TRA2B, TRAF2, TRAF3, TRAF6, TRAP1, TRIM9, TRMT6, TRPC6, TRPM2, TSPAN17, TSPAN3, TSPAN6, TTC36, TXN, TXNRD3, TYMS, TYW1, UBA52, UBB, UBE2A, UBE2L3, UBL3, UBQLN4, UBXN4, UMPS, UNC13A, UNC5B, UNCX, UNG, USP14, USP4, USP5, VDAC2, VDAC3, VLDLR, VPS13A, WWP1, XBP1, XIAP, XPO1, XRCC5, XRN2, YWHAB, ZBED1, ZMAT1, ZNF486, ZNFX1, ZRANB2

Column: EMBJ-41-e109895-s008.xlsx-Intestinal_markers-Unnamed_14
Caption: al, 2018 for assigning cell type identities for all of the sequenced cells (Dataset **EV3**)  Dataset EV3  Click here for additional data file
Genes (576): AAMDC, ABCC1, ABCD1, ABCF3, ACAA2, ACSBG2, ACSL3, ACSL4, ACSL5, ACSS3, ACTB, ACTG1, ACY1, ADAD1, ADSS1, AFMID, AGBL2, AGL, AGO3, AGPAT5, AGPS, AHCY, AHNAK, AK1, AK3, ALDH18A1, ALDH1L2, ALDH2, ALDH3A2, ALDH7A1, ALG1, AMDHD1, AMT, ANAPC2, ANK3, ANKMY1, AP3D1, API5, ARF1, ARF4, ARFGAP2, ARMC1, ARPP19, ASH1L, ATAD2B, ATG101, ATIC, ATOH7, ATP5F1A, ATP5F1B, ATP5F1D, ATP5MC1, B3GALT5, BAK1, BAZ1B, BCS1L, BEST1, BIRC5, BPTF, BRF1, BTF3, BUD31, CA7, CAD, CALR, CALU, CANX, CAPN5, CAPRIN1, CAT, CBS, CCAR1, CCDC174, CCNB2, CCT2, CCT5, CCT6A, CCT8, CDA, CDC37, CDC42, CDK17, CDK2AP1, CDKL3, CDT1, CDV3, CEP164, CERS1, CFAP57, CHD1, CIAPIN1, CLK1, CLTC, CNOT1, CNP, CNTRL, COPB1, COX6B1, CPS1, CPTP, CREBBP, CRNKL1, CROCC, CS, CSK, CSNK1A1, CSNK2B, CTNNBL1, CTPS1, CTR9, CTSB, CTSC, CWC15, CYLD, DAD1, DAP, DBI, DCLK3, DCTD, DCTN1, DDOST, DDX39A, DDX39B, DDX3X, DDX4, DDX5, DDX55, DHX38, DIS3L2, DLC1, DNAI2, DNAJA3, DNAJA4, DNAJB6, DNAJC1, DNAJC11, DNAJC2, DNAJC8, DOK3, DPP3, DPYD, DRC11, DRC9, DSTYK, DUSP10, DUT, DYNC1H1, EEF1B2, EEF1G, EEF2, EFHC2, EFNA2, EFTUD2, EGFR, EGR1, EGR4, EIF2S2, EIF3F, EIF3K, EIF3M, EIF4E, ELOVL4, ELP1, EML1, ENOSF1, ENPEP, ENPP6, ENY2, EPPIN, EPRS1, ERCC6L, ERLIN2, ESD, ESRP1, ETFB, ETHE1, ETNPPL, FAAH, FABP3, FAM120B, FAR1, FKBP2, FKBP4, FKBP6, FLNC, FSCN1, FTH1, FTSJ3, GABARAP, GAPDH, GART, GATA4, GBE1, GCLM, GCN1, GDF15, GINS3, GLUD1, GNL2, GNMT, GPI, GRIA2, GRIK3, GRPEL1, GYG2, GYS1, H2AJ, H2AZ1, H3-3A, H3C1, HACL2, HADHB, HCFC1, HDLBP, HECTD1, HM13, HNRNPDL, HNRNPK, HNRNPL, HNRNPUL1, HPGDS, HSD17B10, HSD17B12, HSD17B14, HSP90AA1, HSP90B1, HSPA4L, HSPA5, HSPA8, HSPA9, HSPBAP1, HSPD1, HSPE1, HTT, IDH1, IDH2, IGFALS, IMPDH2, INTS1, INTS3, IPO5, IWS1, KARS1, KCNAB2, KDM1B, KDM5A, KHSRP, KIF15, KIF20B, KIF23, KIF4B, KLK13, KPNA4, KPNB1, L3HYPDH, LAMB1, LAMC1, LARP1B, LBR, LETM1, LHX2, LIPF, LONP1, LSM14A, LSM14B, LTA4H, LUC7L3, LYAR, LYPLA1, MAP3K1, MAT2A, MCEE, MCM3, MCM4, MCM5, MCM7, MDH2, MDN1, METAP2, METTL21A, MIF, MIX23, MMUT, MND1, MOGAT2, MORC2, MORF4L1, MOV10L1, MPDZ, MPEG1, MRE11, MRPL17, MRPL2, MRPL24, MRPL39, MRPL40, MRPS2, MRPS22, MRPS25, MRPS33, MRPS6, MRPS9, MSH6, MTA3, MTAP, MVP, MYEF2, MYLK, NACA, NAP1L1, NBN, NCAPD2, NCAPH, NCBP1, NDUFS1, NDUFS4, NEDD9, NELL2, NGEF, NHERF1, NHP2, NIPBL, NKX2-2, NNT, NOP56, NOP58, NPEPPS, NPL, NPR1, NPTN, NSA2, NSD2, NUCLEOLIN, NUDT8, NUP133, NUP160, NUP205, NUP210, NUP85, NUP98, NUTF2, OAT, OCIAD1, ODC1, OGDH, OLA1, ORC4, OTC, PA2G4, PABPC4, PANK4, PARD3, PARP1, PARP2, PBRM1, PC, PCBP3, PCCA, PCDH1, PCDH9, PCK2, PDCD4, PDE2A, PDE6D, PES1, PFDN4, PFN4, PGD, PGK1, PGM1, PGPEP1, PGRMC2, PHB2, PHF5A, PICK1, PIKFYVE, PIM1, PIM3, PIWIL1, PJVK, PKN3, PLAC8, PLIN2, PLIN5, PLK1, PLPP1, PM20D2, PMS1, PNKP, PNP, POLR2A, POLR2B, POR, PPM1B, PPP1R3B, PPP2R5D, PPP4C, PRC1, PRDM5, PRIM2, PRKACB, PRKAG1, PRMT1, PROS1, PRPF19, PRPF31, PRPSAP2, PSMB1, PSMC4, PSMD1, PSMD12, PSMD14, PTBP1, PTCH1, PTPN23, PYGM, QPRT, RAB28, RAB2A, RAB32, RAD23B, RAD51, RANBP2, RAP1B, RARS2, RBCK1, RBL1, RBM25, RBM8A, RBPJ, RFC3, RGL1, RGN, RHBG, RHOA, RMDN1, RPA1, RPA2, RPL13A, RPL14, RPL18A, RPL23A, RPL26, RPL27A, RPL30, RPL35, RPL36A, RPL6, RPL7, RPL9, RPN1, RPS12, RPS17, RPS23, RPS27, RPS27A, RPS3, RPS5, RRM2B, RRS1, RUVBL1, RUVBL2, SAE1, SAP18, SARNP, SCN11A, SDF2, SEC61A2, SELENOS, SELENOW, SEPHS1, SET, SETD2, SF3A3, SF3B1, SF3B3, SHMT1, SHMT2, SHOX2, SLC13A2, SLC1A2, SLC22A5, SLC24A5, SLC26A5, SLC35B2, SLC39A13, SLC39A14, SLC4A10, SLC6A3, SLCO1B3, SLTM, SMARCA4, SMARCC2, SMC1A, SMC2, SMC4, SND1, SNRNP200, SNRPA, SNRPB, SNW1, SOAT1, SOCS7, SPINT3, SPRED1, SPTLC2, SRRM1, SRSF1, SRSF5, SSR1, ST13, STIP1, STK33, STT3A, SULT1C4, SUPT16H, SUPT6H, SUZ12, TARS1, TBX3, TCP1, TDRD1, TDRD12, TDRD9, TDRKH, TEX15, TGFBR1, THOC2, TIA1, TLX2, TMED2, TMED4, TMED7, TMEM214, TMEM33, TNS1, TOB2, TOMM20, TPI1, TPR, TRA2A, TRA2B, TRAF1, TRAF2, TRAF3, TRAF5, TRAF6, TRAIP, TRAP1, TSPAN3, TXN, TXNRD2, TXNRD3, TYMS, UBA52, UBB, UBE2A, UBE2L3, UBTD2, UBXN4, UGGT2, UNG, UROC1, USP14, VDAC2, VDAC3, VMP1, VPS13A, WSB1, XBP1, XIAP, XPO1, XRCC5, YWHAB, ZMAT1, ZRANB2
